Paper: PMC9616121 (part 2 of 2)
Source: Rummagene, which extracts columns of genes from supplementary tables. Genes are given as human symbols even where the study used another organism, and not in the table's order.

Column: Table2.xlsx-Supplementary_Table_10-Supplementary_Table_10_Top_genes_expressed_in_MAC_subclusters_MAC1-5; Table2.xlsx-Supplementary_Table_10-Unnamed_8
Caption: Click here for additional data file
Genes (746): COX5B, RPL10, LPIN1, PPP2R5C, GPAM, TMSB4X, NRIP1, CHRDL1, SULF1, RPL4, DNAJB1, PCDH9, BDP1, GPX1, NADSYN1, GUF1, CASD1, GPM6A, MSR1, CIRBP, RPS7, RNASE4, MT-ND5, ZFHX4, RPS12, UQCRQ, TAGLN2, SEPTIN11, NFIB, S100A10, NDUFS7, RAB32, NOP14, MT-CYB, MIDEAS, ITGB2, RPS25, GPX4, PTCH2, ALS2CL, WDR43, MT-CO2, TSC1, PRPSAP2, WDR17, PRDX1, MT-ND1, SLC25A6, SYNE1, F13A1, TGFBR3, ANPEP, HINT1, CLIP1, ARHGAP35, SBDS, ATP5MJ, CDC42BPA, CCSER2, PPP5C, PCNT, NFIA, SLTM, CDH13, AHNAK, AHI1, EIF2B4, SMC5, ARGLU1, FHL1, ATL2, RERE, TTC28, NT5C2, EGR1, SIPA1L3, SNRPD3, IGFBP2, EFCAB7, SDHA, WDR45B, FGF2, MSRB1, EEF1B2, GLUL, RPS9, SRSF5, CST3, DGCR2, RPS20, ATP5MC3, XG, ATP5PB, CTSB, HNRNPU, PCOLCE2, FCGR2B, RPL8, MEDAG, RRP1B, NR1H2, RPL7A, MGST1, PABPN1, KIAA0232, BBX, RBBP6, PCF11, NID1, SPG7, AOC1, METRNL, MCM7, TTI1, CD63, DLC1, RPS8, EPB41L2, FBXW7, RPS14, LRP6, MPC2, SASH1, ENGASE, RABAC1, CCDC69, LAMC1, CHI3L1, BRD4, RNPC3, ABTB1, LGALS3, COL1A2, RPS3A, UQCRB, PREPL, PHLDB1, ITSN1, NISCH, FRMD4B, CBLB, ARID4B, LPL, EPAS1, ARHGAP21, ACADL, ZNF800, PLPP3, ZNF462, ZMYND8, HDAC4, SLC9A9, RPS29, C1QC, CR2, RPL13, MARCHF7, SH3D19, DOCK6, BMP1, PHF8, CKB, JAG1, RUNX1T1, APOE, PNISR, SPTAN1, BCLAF3, GPX3, CDK3, COL6A2, BANP, RPS24, MT-ATP6, ZFP57, MED13L, ECHS1, CFI, VIM, CTTN, XDH, PLCB2, MAP1A, SH3GLB2, RPS11, LDHB, RAB3IL1, ARHGAP20, C1S, RIPOR1, MYO6, SEC24D, PRRC2C, ATP5MG, SESTD1, CALD1, ACTB, SEMA3C, DDR2, RBM5, CTSS, DCAF6, CIDEA, UQCRH, LAMTOR2, CD44, MFAP5, PRDX2, UQCR11, ADD1, ENO1, PGAM1, RPL34, CCDC141, AP2S1, NCKAP1, RPL27A, CALR, ABHD11, FAM234A, MT-CO1, ARL4A, FTL, AXL, CREB3L2, ATP5F1A, FCER1G, NUDT12, ACLY, FGFR1, PCSK5, RPS27A, LRRN4CL, COL14A1, TRIO, KANSL1, RPS26, PDE1A, SPTBN1, RFC1, CSF1, CEACAM1, GPC1, ATP5PD, ALDH1L2, PLEKHA5, PLD3, RPLP1, MYCBP2, PEPD, MYOC, MNMIP1, TALDO1, COX4I1, TLN2, FAM13A, PRICKLE1, LAMB2, GBP4, LAMA2, HCK, RPL32, HSPA8, CDK5RAP2, PRDX5, RPL37, MRC2, TP53I13, MT-ATP8, ZBTB16, TRANK1, CD9, C1QB, ADAMTS12, ACTG1, CDK14, MT-ND4, P4HA2, DDX17, SERF2, UACA, SETD3, H2AC6, ZNF638, SACS, ADIRF, THRSP, RBM41, ECH1, GORAB, TNS2, FASN, PDGFRL, ACSS2, SNAPC4, REV3L, LIPE, ABCC5, CD5L, S100G, B2M, HSPA1A, SPP1, LAMA4, RPL36, GCNT1, NT5C3B, IGFBP7, TMOD1, ATP5F1E, BCAP31, SIK3, RPS5, GHR, COL6A3, APBB2, CCDC3, LAS1L, MEIS2, EPHX1, CTSZ, ATP5IF1, RPL13A, ARHGAP42, ADAMTS1, RPS2, RPSA, DCN, ADAM33, SRSF6, MYL6, SCAF11, MRPL15, AKAP12, IVNS1ABP, MTSS1, DDT, CYB5R3, DIP2A, FAP, AKAP8L, TF, GOLGB1, CLK1, PCGF3, VMP1, SPATA7, NAV3, EVC2, ATP5ME, RPLP0, CHD2, PEX3, DIDO1, KMT2D, COL12A1, ECHDC1, PRKD3, KRT19, RPL27, RPL24, TBX15, ATP13A3, CPXM1, UBAP2, CFB, MARK1, RPS3, HOXA9, VCAM1, THRAP3, SCARB2, NDUFA1, UBB, CTSC, SRPK2, PNPLA2, PDE3B, PYCARD, ADM, RPS10, ATP5F1B, TGFBI, RPL6, PDE5A, COX5A, RHOBTB3, CDON, ACOX2, ATP6V0E1, ADGRE1, PLXNC1, TNRC6A, CLU, CROT, LRRC40, GALNT15, CRYBG3, TACC2, S100A11, NDUFB10, CFH, RUFY2, IGFBP5, RPS17, SPARC, SCD, ARHGAP18, PXDN, ATP5MF, AFDN, EGFR, DBN1, UQCR10, PROS1, AKAP13, GPI, ANKRD26, HSP90AA1, DYNC1LI2, ADD3, BANK1, RPL12, COL3A1, CSPP1, ARSB, MIA3, MID1IP1, HSP90AB1, ARL11, FLNB, RPL39, TRRAP, TRAPPC5, NCF1, TMSB10, WWP1, RPL35, C1R, DOCK9, PTPN13, RPL23, GADD45G, RIDA, SGO2, EBF1, SMARCA2, ARHGEF10L, RPL14, RPL30, VCAN, RPL9, AGPAT2, SLC29A1, ADGB, MAP1B, SLC25A4, RPL37A, UBE3C, EED, RPS13, ATP9B, COL5A1, JADE2, EDF1, FBN1, ALDOA, PLCE1, NTRK2, CD53, RPL19, FABP4, ZFYVE1, CCN3, CNTN3, SLC43A1, HERC5, AFAP1, TTC21B, ATP2C1, LSP1, SRSF4, TAOK3, CRIP1, IGFBP3, SLC1A3, MMP2, MGP, COX7A2, SELL, FLNA, CD163, RBP4, DMRT2, C3, RPL18, TRIP10, MT-ND6, RPL28, IVD, PRG4, HIF3A, EHD2, PKD2, GBP2, RPS19, CDC42BPB, CALM1, IFT54, FTH1, KANK1, LVRN, ARHGAP32, ACAP3, IQANK1, RPL22, H3-3B, TFPI2, TMBIM6, MAP1LC3A, HOXA5, ISCU, COXFA4, HSPB1, RPS16, HSP90B1, CHD7, ANXA5, ATP2B1, SNX10, S100A8, PHLDB2, COL5A2, ANKRD54, PDIA3, SIRPB1, TYROBP, TASOR2, ASCC2, PSMA7, GFPT2, GAB1, IQSEC1, TUBGCP2, ADCY7, RPL7, FAU, TNFRSF10D, COX14, LGMN, ADGRD1, PIM1, S100A12, DHX57, MPZL1, MT-ND4L, TMEM147, CCDC80, ANKRD11, ENPP1, POLR3A, PDS5A, ZMYND11, PUS7L, MT-ND2, RPL35A, EHBP1, SREBF1, CIDEC, ANGPTL8, KANSL1L, KDM2A, MAN1C1, UBA52, NEDD1, WSB1, CYBB, MAP4K4, BSG, MGST3, COX6A1, CNST, CYBA, DENND2A, RPL18A, MIB2, CDKN1C, IL17RC, ABCA9, ANKRD12, MST1, RPS21, MRC1, MT-CO3, CHCHD2, UAP1, STK40, ZBTB20, CSTB, ATP5MC1, TCOF1, COL15A1, PDGFRA, PARD3, HOXA6, ELOVL6, TXN, CPNE8, CD36, ITGAM, HELQ, ADIG, MT-ND3, ATP5PF, SF3B1, AMY2B, TNS1, DBI, STX2, SRRT, VEGFA, CTNNAL1, TPT1, NSUN2, SREK1, PLIN1, EIF1, COX19, PALM, FBXL20, ATP5F1D, LPP, NDUFS6, ANXA2, HAUS5, PTPN12, PLSCR4, XPC, SRGN, TBX3, GDA, MDH2, RRP15, RPS28, C1QA, RBM25, LMO4, NOVA1, CRYAB, FKBP3, RPS23, CD74, SETD7, FABP5, LRP5, TCAF1, UVRAG, SVEP1, CPSF6, PSAP, CPLANE1, SAT1, DHRS12, RPL29, SEPTIN5, CATSPERD, FERMT3, COPS9, MEF2A, UHRF2, GRB10, LGALS1, ATP5MK, CAVIN1, SOD1, FDX1, TMEM63B, LIMCH1, ADAMTSL3, HOXB7, GCDH, FRMD4A, SLC4A4, ABL1, PRRX1, CD68, KMT2C, COL1A1, VPS13B, BMS1, ELOC, EBF2, RPLP2, TMSB15A, OXR1, ADAMTS5, NDUFB8, MLXIPL, IFT74, MIGA1, RPS18, CHCHD10, SDK1, MDN1, FAM13B, PSMB5, NPAS2, CD55, DAD1, ADGRE5, PEG3, ITGA4, DACT2, RPL11, SCIN, PPFIBP1, SRRM2, MSLN, H2AC25, SEC61B, COL4A1, TKT, BRI3, AOX1, GSN, UTRN, LFNG, NUPR1, PEBP1, RPS15, NAALADL2, GABARAPL1, RPL21, TEX10, SCARA5, SLC11A1, DLG5, TET1, ACP5, CC2D2A, APRT, TNKS2, AUTS2, DUSP2, ACAD9, COL5A3

Column: Table2.xlsx-Supplementary_Table_11-Unnamed_1; Table2.xlsx-Supplementary_Table_11-Unnamed_7
Caption: Click here for additional data file
Genes (397): ZMYND8, MEDAG, RPL19, TMA7, RPL34, RNPC3, SRSF5, BSG, CCDC80, GPX3, GOLGB1, CPLANE1, ACP5, BMP1, AFDN, HSPA8, GPI, KCTD3, RPL21, H2AJ, RPL12, SON, LRRFIP1, MSLN, MT-ND4L, ITGAM, NOVA1, PFKFB3, RUNX1T1, BRK1, RBBP7, RPS4X, MT-ND4, ATXN7L3B, ADM, RPL10A, HSP90B1, PYCARD, DNAJB1, TAOK3, CYBB, CEP164, BANP, SRRM1, ADAMTS5, RPS13, SLC11A1, FTH1, RPS16, TTC28, RPS27, IFI6, CBLB, AHNAK2, ABCA6, KRT19, TGFBR3, TSPO, PPFIBP1, UBB, KANK1, SPAG9, UQCRH, SPP1, EZR, HTRA1, TNS1, SRGN, RPL30, SCARA5, UQCR10, MGP, FTL, RPL37, KDM2A, HEATR3, FNBP4, FCGRT, RPL35A, ARHGAP21, PTPN12, SSR4, REV3L, S100A9, RPL37A, CD9, ARGLU1, HNRNPDL, RPS9, THRSP, NCKAP1, UTP3, CR2, SFPQ, COX5A, STAB1, CIDEC, DDX24, PDIA3, RBBP6, FOS, METRNL, PDGFRL, RPS25, PHF8, RPS17, ABL1, TXNIP, LAMP1, CIRBP, RPL18A, AKAP9, CTSB, MT-ND2, CD46, RPL6, PRKCB, GSN, DDX5, RERE, CFB, UACA, ANKRD12, ITGB2, CRIP1, SETBP1, TPT1, RPS3A, ARHGAP6, ADD1, ITGA6, MTSS1, NPAS2, ADIRF, MT-CYB, PARD3, ZBTB16, PCK1, APOE, MSR1, RNF149, ABTB1, CSF1, CCNL2, CRYBG3, PLEKHA5, AKAP12, SRRM2, RPS5, ENGASE, MT-CO3, CFH, PDK4, RPS23, GLUL, ERH, MT-CO2, RPL39, UTRN, GALNT15, RARRES1, RPS7, RPL23, ATP13A3, ATRX, RPS29, DDX17, CPXM1, ELOVL6, HSPA5, RPL13A, TRANK1, HSPE1, DLC1, RABEP1, RPLP1, JADE2, ZFHX4, RPS8, IKZF2, LAMA4, RPS11, NFIA, RNASE4, SETD3, GRN, KMT2C, SNX10, PRG4, RPS19, B2M, RPL13, PCDH9, GFPT2, ADGRD1, ANKRD26, KDM4A, EEF1B2, ARHGAP20, AKAP8L, CNTN3, RPS20, DBI, COL14A1, RPS27A, COL5A1, SF3B1, VMP1, RPL14, TNFRSF10D, MIA3, H1-4, GPCPD1, MYL6, PCNT, ANKRD11, RPS12, COXFA4, CD163, SPTBN1, ZFYVE21, DIP2A, NID1, TAF3, VCAN, SLC43A1, ENPP1, PCF11, AOX1, RPS2, ZFC3H1, MYCBP2, SMC5, PSAP, DCN, AMDHD2, CKB, CTSD, CALD1, RPL29, RPLP2, RPS15, GOLGA4, C1QA, AHNAK, PNISR, EMP3, CD44, LGALS1, NOP14, PLCE1, IGFBP3, COX4I1, LPL, TRIO, RPL8, C1QB, RPL18, ZNF638, MT-CO1, FOSB, RBM25, RPL27A, H2AC20, EGR1, MT-ND3, PHLDB2, LRRN4CL, POLR3A, CST3, DKC1, ARID4B, UBA52, PDGFRA, RPS26, PRPF38B, DMRT2, SCAF11, H2AC6, EBF1, BOD1L1, SCD, MAP1A, CXCL12, RPL10, MAP1B, HSPB1, HOXA9, S100A12, MRC2, EIF1, PRP4K, XDH, LVRN, NUPR1, LSP1, CD74, CYCS, SREK1, RPL7, FGFR1, CTSZ, CTSC, RGS1, MAFB, BRD4, LGALS3, BCLAF3, RPL35, RPL36AL, RPL9, DOCK9, CFI, MLXIP, SERPING1, RPL24, RPL26, LGMN, FBN1, PHLDB1, RPL27, RBM5, MED13L, PPIB, RPS24, S100A11, SGO2, ITSN1, SERF2, TRIP10, RPL32, RPS3, HERC5, CALR, ARHGAP18, RPS18, SRSF11, OAT, S100A10, MGST1, MT-ATP6, BDP1, MT-ND5, RPL7A, SLC4A4, RPS10, UAP1, C3, JMJD1C, TMBIM6, CTSS, TMSB10, ZEB1, CYBA, GUF1, SEC61G, PRRC2C, RPLP0, HOXA6, ARHGEF10L, TMSB4X, CD5L, RPS6, CEACAM1, CXCR4, LAMA2, ADAMTSL3, TAGLN2, LIMCH1, NFKBIZ, SMARCA2, H3-3B, MT-ATP8, IGFBP5, POSTN, ABCA9, AHI1, RPSA, F13A1, RPS28, H1-2, CD68, TCF25, RPL5, ANXA2, RPL23A, RACK1, CFAP298, RPS21, ID2, C1QC, RPS14, CTSA, FLNB, RPL22, MT-ND1, HSPA1A

Column: Table2.xlsx-Supplementary_Table_12-Unnamed_1; Table2.xlsx-Supplementary_Table_12-Unnamed_7
Caption: Click here for additional data file
Genes (406): ECE1, PCF11, RPS23, ZHX3, KDM2A, RPS24, CEACAM1, RNPC3, XDH, PHLDB2, EHBP1, RPS29, AKAP12, CXCL12, LGMN, HNRNPA2B1, RPSA, RPS21, TPT1, DACT2, EEF1B2, CNTN3, FGFR1, UBR7, RPS27, METRNL, CHI3L1, TTC28, LAMP1, ARHGAP18, ZNF638, LRRC20, IGFBP5, CFAP298, CYBA, DCN, TRIO, AKAP9, NPAS2, DCAF6, PHB1, NOVA1, RPS18, TRAK1, NCF1, VMP1, FCGRT, RPS5, PAFAH1B3, AOC1, RPS12, BRD4, ENGASE, C1QA, RRP1B, RBBP7, ARID4B, RPL10, KCTD3, FTH1, ACP5, ITGAM, ARGLU1, MT-ND3, RPS14, AHNAK2, HSPA5, CPXM1, PFKFB3, LSP1, TCF25, DHX40, ITGB2, KMT2C, MYH10, AHI1, HSPA8, FOSB, CYBB, MT-ND2, SETD3, ABTB1, GPAT3, EIF1, RPS13, PPP2R5C, MT-ND1, KLHL12, LAMA2, LAMA4, RPLP2, TMEM256, CDH10, HERC5, IMPA2, S100A12, S100A10, NKG7, RPS9, MT-ATP8, BCLAF3, GCSH, ACSS3, RPL6, S100A8, IFIT5, PRPF38B, PSAP, GSN, ANKRD11, JMJD1C, ADGRE1, GLI4, GLUL, RPL14, MRC2, PPP5C, CTSB, SRRM1, CR2, ABL1, DEPP1, RPS7, UQCR10, RNF149, ARHGAP21, RPS8, CCNL2, TAOK3, S100A11, DBI, MT-CYB, MT-CO3, PDGFRL, GPCPD1, TIMD4, ENPP1, RPL32, RNASE4, PLGRKT, MED13L, TNS1, CFH, RPS28, PYCARD, DOCK9, EGR1, CCDC80, RPL27A, NFKBIZ, IRF1, SRSF5, RPS15, AKAP8L, GOLGB1, RBBP6, STAB1, RPS6, KRT19, RPL34, SMARCA2, C3, RPS10, MAP1A, COL5A1, GPI, NUPR1, CRIP1, RARRES1, GOLGA4, DKC1, RPL13A, RPS2, SERF2, LRRN4CL, PHF8, SREK1, GUF1, SSR4, MGP, ARL11, PLTP, RPS25, UAP1, RPS26, H2AJ, RPL23A, BDP1, H1-2, SLC7A8, RBM5, RPL26, DDX17, CD5L, ADAMTSL3, CALD1, TAGLN2, CTSD, KLB, SRRM2, ZBTB16, PDIA3, COL14A1, SEC61G, MT-ND4L, HSPA1A, CIRBP, TGFBR3, VCAN, GPX3, MEDAG, HOXA9, FTL, ANXA2, ARHGAP20, MT-ND5, ANKRD26, H2AC20, HIF3A, FNBP4, DDX24, GFPT2, FLNB, ADM, TAF3, CTSZ, AHNAK, SRSF4, FASN, H3-3B, BMP1, TMSB10, JADE2, CC2D2A, MT-ATP6, COX5A, GRN, ATXN7L3B, POLR3A, ANKRD12, CBLB, RPL37, H2AC6, SRGN, RPS17, SPATA20, CDKN2C, MDFIC, ZFC3H1, SLC39A3, GLRX, TLE3, MSR1, PDK4, RACK1, IGFBP3, ENO3, RPL35, SGO2, HOXA5, TXNIP, CST3, COL6A2, MSLN, CFI, CD68, DYRK1B, UTP3, UBE2E1, ADIRF, RPL23, ACLY, S100A9, APOE, MIA3, DIP2A, RPL37A, ELOVL6, LVRN, PRRC2C, ZFHX4, PRKCB, HECTD3, CD300H, RPL7A, ADD1, REV3L, PCNT, NID1, SPAG9, PDGFRA, C1QB, UBB, TRIP10, RPS19, MT-CO1, SEMA3F, ADCY7, SLC43A1, PEG3, AFDN, AP1S2, CTSA, SPTBN1, TMBIM6, RGS1, CXCR4, RUNX1T1, TRIM23, MT-CO2, RPL39, CFB, CTSS, SPP1, ACSM1, RPL13, UBA52, PARD3, CDKN1A, TMSB4X, ITGA6, UTRN, KANK1, PLCE1, LPL, UACA, RPL21, RPL27, AOX1, FBN1, DDX5, MT-ND4, DNAJB1, SLC11A1, RPS20, HSPE1, CIDEC, COXFA4, SCD, ID2, RPS3A, GLT8D1, PSMG2, GPBAR1, SNX10, HOXA6, MS4A7, PRP4K, AMDHD2, MTSS1, IFI6, RPL35A, CTSC, PRG4, TNFRSF10D, RPL18A, SMC5, RPL18, SCARA5, C1QC, LIMCH1, B2M, RPL30, CSF1, PLEKHA5, SF3B1, DUSP10, GALNT15, HEATR3, CKB, IGBP1, FOS, FCER2, CD74, MYCBP2, EZR, NOP14, ABCA6, RPS11, ITPRIP, SRSF11, RPLP0, ADGRD1, NFIA, CD9, RPLP1, MAP1B, RPS27A, BOD1L1, ADAMTS5, MAFB, RBM25, KLHL31, THRSP, ITSN1, CRYBG3, EBF1, ZNF354A, PPFIBP1, DLC1, PCDH9, PHLDB1, CPLANE1, NCKAP1, SLC4A4, SAT1

Column: Table2.xlsx-Supplementary_Table_13-Unnamed_1; Table2.xlsx-Supplementary_Table_13-Unnamed_7
Caption: Click here for additional data file
Genes (69): C3, CLEC3B, EEF1D, HNRNPDL, MFNG, MT-ATP6, CCDC69, MT-ND3, LPL, PNPLA2, CXCL12, H2AC6, THRSP, PRAG1, DBI, COL4A1, HOXA9, CFB, CFH, HSPB1, NNAT, SCD, CXCL3, EFEMP1, IGFBP5, YWHAB, LPAR6, RCSD1, DNAJB1, CKB, SERF2, MT-CYB, NUPR1, MT-CO1, FOS, EGR1, ADGRF5, C1QA, ZFP36, C1QTNF9, MT-ND2, LNX1, FOSB, ACKR1, MGP, FKBP5, ADGRL4, CCL14, AHNAK, HES1, CIDEC, MT-ND4, MT-ND5, CD74, NES, CALD1, IER2, HSPA1A, BTNL9, C1QC, NOSTRIN, GSN, ACSL3, CEACAM1, SLC38A2, JUNB, TF, NFKBIA, ACTB

Column: Table2.xlsx-Supplementary_Table_14-Unnamed_1; Table2.xlsx-Supplementary_Table_14-Unnamed_7
Caption: Click here for additional data file
Genes (19): EGR1, HSPB1, LEP, FOS, DIP2B, IGFBP2, DBI, C3, FOSB, C1QC, CFB, C1QA, SRGN, JUN, PRG4, CCN1, LPL, JUNB, DAAM2

Column: Table2.xlsx-Supplementary_Table_16-Unnamed_1
Caption: Click here for additional data file
Genes (1834): MRPL33, SLC8A1, B9D2, RAI2, BAD, UNC13B, FCRL6, NFKBIZ, CHD4, SERPINB12, HOXB5, TMOD4, CCDC60, CYS1, PLPP1, CYP27A1, TPRG1, KIF15, SDCBP, MCTP2, CCNJL, S100A3, ASPHD2, RCCD1, GJB4, TNFRSF9, MGAT4A, BLZF1, RSPH6A, GALT, WASF3, LATS2, ACOT7, TIMD4, FCER1G, COL6A1, EEF1B2, SAMD9, AGMAT, DOK5, MAZ, PROZ, ACOX1, NUFIP2, MED4, ATP4A, KIR3DS1, CBLN2, ARHGEF10, HOXB2, B4GALT1, RNF150, SH2D2A, LINGO3, XRRA1, CSKMT, PRPH, SEC16B, MZB1, LYPLA1, RAB4A, HOXA11, MATN2, HOMER3, BIN2, ACSBG1, COA6, UST, TMEM64, KLB, ZSWIM4, DRC4, TMEM240, HOOK1, WNT8B, SAXO1, VIL1, TNFRSF19, GRK3, FILIP1, BLTP2, TNFRSF11A, H2AC11, CWF19L1, TM7SF2, CNDP2, SCARA5, CNTF, LAMTOR4, ISY1, ARPC1B, ACP5, ZNF853, NTSR2, KIAA0232, PDGFA, PDE1C, ZBTB2, NPR3, ELOA, TCFL5, NQO2, TP53BP2, DEAF1, MATN4, TMEM243, PRDM8, TKTL2, MELTF, DOCK2, PDIA5, CLSTN1, SMAD3, DAZAP2, HOXB4, ATAD2B, COG8, MMP8, MAP2K5, SSRP1, CDHR4, GARIN5A, FGF2, ADGRE5, SKAP1, IGLON5, TCP11L2, RNF227, CCN5, STIM1, GRID1, CREB5, CEP131, LRRC71, NASP, WWOX, HEATR3, LRRC25, RPS6, ALKBH6, PRR11, PIGO, FLT3, AGK, HMBS, COPRS, CHRNB2, VWA8, DENND5B, EMILIN3, DSEL, BUB1B, TAP1, VIP, CD74, RSPH9, DIPK1B, S100A10, RALB, CDYL, PI16, RGS6, ERFE, PLEKHO2, SYN3, RAD51D, KIF26B, PPM1E, S1PR4, TLX2, BRAF, CST7, CENPF, SLC15A5, MRPS26, DDHD1, SFMBT1, SORD, PYCARD, KCP, MRPL40, ZNF112, PXDC1, CD151, BCAT2, BEND5, MAMDC2, HECTD4, TFAP4, TCF19, UHRF1, DYNC1I1, KCNJ1, RELL1, TBC1D9, GHR, RAC2, ASMTL, PFKL, SLC9A3, C1QTNF7, NKX3-2, CMTR1, PCDHA4, GIPC2, RPS29, DCX, EID2, EIF2B2, TEF, CXCL12, GOT1L1, C1QTNF5, SDR42E1, ISYNA1, CDC16, PITX1, IL12RB2, RACK1, SOCS3, SIPA1L2, GPR12, CHST10, GEMIN2, TUBA4A, TAL1, PREX1, CPNE1, SLAMF7, ZNF143, SCIMP, HMCN1, NSA2, RPL34, TRPV6, CCDC32, DZIP3, ATP4B, IKZF5, RIC8B, HIGD1B, CREG2, KCNA6, CHMP4C, BLNK, SPP2, PNMA8A, ZNF70, NR5A2, ACP2, OPTC, SALL1, TSNAXIP1, RPL18A, HEPH, SULF1, STOX1, WDR87, RSPH3, RUNDC1, TECR, LYAR, MAN1C1, SREK1IP1, TRMO, CABYR, MCM10, TMEM108, SAG, RPL39, CLDN14, CIBAR1, GPR156, RIBC1, ZNF385D, TXNDC15, PTGES, FBXO21, SH3BP5L, SIK2, IDUA, EVC, DYNLT2, GMPR, MINDY1, OSER1, FLYWCH1, CAMKK2, CTNNAL1, ASPM, LETMD1, ZNF683, ATP8B3, SLC39A12, TMF1, LPAR5, GPRIN1, CYGB, RPL38, FRMD8, AP5S1, AFF4, RBM14, HERPUD2, TMEM102, PRDX6, PCLAF, PBX4, MPC1, SYTL1, GARRE1, KLHL35, GDF10, CCNG1, PLA2G1B, WDFY2, MYO1F, PPARG, RPS7, XPNPEP2, PAPOLB, UNC80, ECH1, NECAP1, SLC4A5, POU2F3, MORC3, AGBL2, SLC52A1, CCNT1, FBLN2, ACSF2, EFEMP2, NUDT6, KIF20A, LHB, MTFR1L, HOMER1, ETHE1, VPS35L, S100A2, F3, ZAP70, NFASC, ACSL3, DENND2A, RPS12, TAMM41, MANBAL, CD276, NETO2, SLU7, MRPL41, OR2C1, AQP1, DBI, LRRC74B, SMUG1, MTMR10, YOD1, DSCAML1, WDR54, SMCHD1, CHST8, MTMR4, CXCL11, TCF21, LRFN1, CD4, CRTC1, MTHFD1, BCL2A1, DMAP1, APOB, TNFSF10, AIF1L, PDGFRB, CD38, ALDH1L1, RAB35, RNF151, CST3, PCP4L1, APC2, NOSIP, PACSIN3, PMCH, PLEKHM1, ELOVL6, ISL2, PTMS, FIBIN, ZKSCAN7, MYCN, ASTN1, TENT5A, VNN1, GRAP2, TASL, PRSS33, BATF2, DPP10, SPTY2D1, CHP1, ASF1B, FOS, PLAG1, AVIL, PHYHIPL, PSMF1, REEP1, CAV2, SERPINB9, ACOT11, H2BC11, AZIN2, INTS11, CNGA1, ARR3, MRPS18B, NALF2, PLIN3, TMEM178A, ZNF71, PAIP2, SMIM3, PDCD6IP, CCL11, FOXP2, CRKL, CIDEC, GNB1, PDLIM5, PCGF3, P3H1, KLHL33, HAPLN3, A2M, CALML5, ACBD6, ESPNL, XYLT2, TUSC1, RNASE1, MSANTD1, PSMC1, COMP, CASP7, TCF23, STK39, EMCN, CCDC107, RPLP1, SALL4, GARNL3, KNSTRN, PABPC1L, MAPK10, LHX1, MRPL47, PPFIA4, EXTL1, OR52W1, SPATA20, GREB1L, NUP98, HEBP1, GPR65, FBXO40, MRAP2, PTGER3, SGK2, LMAN2L, HAUS8, ZBED2, EZH1, CERCAM, HOXC10, ASB16, HSD11B1, RREB1, FLT3LG, SBK2, PLD5, GADD45G, AGA, SLC44A2, OMD, ITGAL, AEBP1, SUSD3, PRSS12, BICD1, B3GNT7, RYR1, GM2A, CMC1, RPL37, F8, ZCCHC12, NPPC, TWIST1, ITGAD, MRPL21, SYNGR3, TRHDE, CLEC3B, COL6A2, KPNA6, TAGAP, TMTC1, CCDC3, CELSR3, CRISPLD2, FRMD6, KRT23, EXOC4, GLB1L3, LHX3, VHL, PIK3CD, LMO4, CCL22, FAM184B, ADRA1A, TPT1, ABCA9, EXOSC7, CALML4, MFAP3L, DLK1, STAC3, FLRT2, TCHH, KLK13, SLC26A2, RPL22, PRPH2, NTMT1, ASPHD1, RPRD1A, SP5, IL16, MYO3B, SLIT2, HOXC6, EHF, MOB3B, CILP2, SMIM1, WDR64, ALDH6A1, KIF12, BMP1, PITX2, CAP2, SDC1, TMEM217, ODF2L, PRSS53, ZNF35, SERPINB5, GOLM1, ZNF572, LRG1, CMBL, KAT2B, INPP5K, PRRX1, STK4, FARSB, AREL1, ARHGEF33, IGSF23, UXS1, BCL7A, IGFBP1, TECTB, PHF21A, USPL1, FHL5, SLC44A5, PHETA2, MYOC, RPP21, NLGN2, ARSH, PECR, WDR1, CDCA7, RNF122, ZFP64, DGCR6L, DHRS9, NUP93, SARS1, PTTG1, RAB13, H2BC15, BCL10, DNAH11, PLAAT3, NT5C, ECM1, NXPH2, MT-ND1, CKAP5, EEF1AKMT3, MATK, TNFRSF1B, RBPMS2, ZNF622, GLI2, TCF7, TRNAU1AP, TBC1D25, SNCB, AP4E1, ALDH3B1, ADAM11, TGM2, SEC61B, STRC, SLC25A2, TMEM210, MYMK, EIF3L, ST6GALNAC2, RIC3, CCL26, ADAMTSL3, RPL17, ZNF584, RPL7A, SLC6A8, SLC10A3, H2BC12, IL22RA2, POLR1G, NKAIN3, NRBP2, EIF6, EIF3H, PPARA, WARS2, PMS2, BRCA1, CHST1, WIF1, GNAQ, TPP2, KLF4, PRRT1B, LYZL1, PODXL2, STK32B, SH3KBP1, PAPSS2, MAP2K6, IRX6, HAND1, DNAAF1, TTC29, ACRBP, POLN, FNDC10, CPXM1, KLK14, PARVA, RASAL2, PINX1, ITGA1, SDCBP2, CLDN2, ABCB4, NKIRAS1, ITGA4, SNX1, MT-ND3, PMF1, PLPPR3, UBAP2L, USP13, NDC80, DLG2, KRT3, LOXHD1, KCNK3, CENPE, FGFRL1, SCN4A, P3H3, SPAG6, CD180, GNRH1, SLC5A5, WDR72, TBXAS1, QARS1, CPLX3, TMED4, EMP2, ILK, ERN2, ITGBL1, EBPL, ALDH2, ERP29, OXA1L, ANGPTL5, BABAM1, KIF4A, NPFF, EEF1G, LRRC46, TACO1, ALK, HAO1, THEMIS, SIX5, SLIT1, CCSER1, MYOZ1, DBT, C1QB, SACK1H, SLC39A3, DCC, PTPN6, PPP1R3E, DDAH1, SEMA5B, DNM1, MRO, ADGRG6, PPP4R1, MBOAT4, SCG2, GPAT3, IDO1, HELZ, BRD10, SGPL1, PDAP1, BAIAP2L1, LLGL1, EMX2, TCEA3, ALYREF, FOXN1, EXD1, TDRD9, CRCP, SHOX2, NECAB3, ICAM3, H2AJ, CAMSAP1, SYNE3, ADAR, PSME1, FOXP1, AKT1, CCDC17, SERPINF1, PGM1, DOCK8, EFCAB10, MZT2B, HOXD9, H2AC12, B3GNT2, PAK1IP1, DIPK1C, UPB1, AGER, SACM1L, HDAC11, WDTC1, ARHGAP25, DDO, FMO4, THBS2, SSH2, F11, HNRNPAB, OLFML2B, MICU3, TSPAN15, PIK3R2, ECHDC3, UBQLN4, SORBS2, SPARCL1, IL7R, RERG, TMEM81, FBXO25, ROBO3, ABHD10, ZNF532, ENTPD1, RFXAP, ATXN3, UQCC3, HOXD1, IFT46, HCK, TUBB1, CLMP, HDAC9, SPECC1L, SLC16A4, RAB39B, LRMDA, RPL9, ZNF548, ARMCX2, NUTM1, OLFML3, GAN, ZIC5, CCDC102A, MYL4, TMEM219, TRIO, SIKE1, TBC1D1, ZNF428, BANP, FBXO34, SLC25A23, TNIP2, INSYN1, VRK2, MTARC2, SGTB, PARVG, CD27, H2AC8, KRT17, IRF1, HDDC2, MCUR1, ITGAM, CIDEB, F12, KRT4, KHDC4, FKBP5, ANKRD28, ABCC6, CRABP2, OR5A1, SPINK4, GEMIN8, TIAM1, KANSL1L, EGFLAM, TLK2, ACADSB, USP39, LMAN2, LRP3, OTUB2, CDK20, GRIFIN, IMPDH1, MICU1, RPL10, LMO1, ARAP2, CUX1, ST6GALNAC6, CAMSAP2, TMEM80, HIPK1, TRPM3, MAD2L2, SPTBN4, SLAIN1, CHRNA3, GSDME, TTC3, CEP135, HOXA9, SCNN1D, RPL14, MTRR, JMJD1C, INTS4, GLCE, TRERF1, DYRK3, SEPTIN6, DNAAF9, CCAR1, P2RY6, PYGL, CDR2L, RBM34, ARL10, HADH, M1AP, INPP5A, SLC12A8, TTLL7, ADAMTSL4, CACNA1A, ADPRS, GPR85, DNAJC3, MDH1, MYOM2, CA6, FASTKD5, NKX2-3, RHBDL3, UNC5B, NET1, TAF3, DTX4, PCCB, MMP2, CD7, LOXL3, ARPC1A, RPL23A, TERF2, CATSPER2, LCP2, CYBC1, RSKR, TMEM229B, TIMMDC1, CRYBB3, STAT5A, BARX1, TAPBP, ATXN7L1, HOXD8, MFSD6, MMP17, RXFP1, SPIB, FRK, DMAC2L, PTPRO, PARP8, PELI3, TRMT10A, TET2, NBDY, VAMP1, KDM1B, NUGGC, IL6, PDHA1, NCSTN, XAF1, STEAP3, DOK2, CTIF, LRRC8E, ITGA11, ZAN, ETV4, NIPSNAP3A, MYOZ3, PRKG2, MARCO, CDKN2C, HSPB6, KAT6B, PDLIM3, NRM, GSTA2, ACADL, COL1A2, ALB, CORO1A, RFX6, HOXC8, CS, GPR139, LHX8, OS9, RRM2, SCD, VPS11, PTPRT, CIAPIN1, PCK1, STX3, H3C7, USP35, MYLK, SLC29A3, PPM1M, AATF, PERM1, GNAZ, FASTKD4, CRYBG1, SEMA4D, HTRA3, RPS26, RCOR2, SQOR, B3GNT4, PFDN5, PPP4C, RPS8, BRMS1L, DCAF16, CA10, EYA2, ATP8B1, RHBDL2, MAP1A, ADH6, LPAR3, CEP85L, MCCC2, CEP112, CNN3, STPG3, HYAL3, SNTA1, ENTPD2, UGT3A2, SH3BP5, PDCD7, DGCR8, SCIN, SRSF5, RPLP0, DLGAP3, RBM3, ACAP3, APLF, SCFD1, ETS2, COLEC10, SLC35A2, ZPBP2, CCDC138, SLC45A2, NRXN3, GRB14, PLEKHA4, MCM8, INTS3, FAM184A, GASK1B, RPRD2, PCDHA2, MAP3K10, NUP210, MTHFD2, KRT75, ADIG, CYFIP2, ZNF792, NENF, NHERF1, NDUFAB1, KRTCAP3, RAB32, CAP1, ZNF106, COL1A1, PBX3, EBF3, MTG2, COG7, BAIAP3, ME3, FSD2, NR2F6, RANBP1, PLAAT1, HIC2, KIF16B, ATP6AP1, ENOX1, MAFK, PRKCB, COL4A6, NPR1, ABCG8, CKAP4, SELE, MYL2, YPEL4, ECD, LPL, PARP12, HOXA3, WARS1, PALMD, UAP1L1, CTRC, ALAD, RTN4IP1, CALN1, IPO13, TPRA1, COL17A1, MAB21L2, ASRGL1, FNDC8, TMUB1, ZNF197, LDAH, SMC6, IFI27L2, CENPB, TMEM131L, JDP2, MYL3, TBX15, CCIN, DPY19L3, TPSAB1, TPP1, EEF2, SERTAD1, MAEL, ZNF639, PLBD2, SLC5A6, CELF6, MXD1, TREH, SHD, PATJ, EMSY, RPS10, CDH4, KIAA2012, FBXO9, ADGRF5, PTDSS1, EPHA3, RPL4, GPRIN3, CXCR4, ATF6, TMA16, NT5DC1, DYNLT5, CA3, STK32A, B4GALT3, SHMT1, HMGA2, NPEPL1, EPB41L4B, TMEM51, SFPQ, SAMD14, GALK2, CYB5D1, UBXN1, RPL27A, JUN, ENO1, ALDH1B1, TSHZ1, JPT1, ECM2, NDUFC1, RPS17, TMEFF2, LRRC51, EIF3CL, PRKG1, GK5, BRD2, VOPP1, GHSR, CPXM2, MSX1, PABPC1, H2BC8, IL2RB, UBB, RPS19, SMIM24, NOD1, KDF1, PSMD9, IKZF1, ANKRD40, TMEM86B, LHFPL6, TMEM176B, LRRC73, TNK2, RNASEK, YEATS2, AFAP1, ZSWIM3, ALG2, MAST1, TWNK, SCPEP1, RBFOX1, SMIM20, ASB9, KCNC4, ARL4A, RPS9, GLRA1, AHCY, PNLDC1, SEMA6B, DAAM2, CERKL, FOXN3, HNRNPU, HOXC9, MT-ND2, PDK1, PYY, MAPK8IP2, HACL2, SLC2A3, MINDY2, DHODH, RPL21, PLEKHS1, SH2D1B, OSBPL5, IMMP2L, DLG5, ADGB, BACH1, MRC2, EIF4B, HDGFL2, ZFYVE28, TLE3, DAZL, KCNA4, ARID5B, SPCS3, KLK12, KIRREL1, TUBG2, FOSB, OR6B3, ADAP1, LAPTM5, HAS2, AKAP17A, SLC39A13, ST6GAL1, FAM120B, B4GALNT1, MAOB, ATP11A, RHOF, CFAP36, GBF1, OR2AE1, FAM107B, JADE3, NPPA, KAZALD1, SPON1, ZNF599, MIXL1, TOR3A, NTN4, HPX, SLC16A5, DCUN1D2, NEIL1, ASPSCR1, PHF2, VAPB, H4C2, ECEL1, TAF6L, MMP14, ATP2A3, RRBP1, RFX3, TSSK3, EVC2, TYRO3, PITPNM3, CHMP2A, BLOC1S4, RIC8A, GPR179, IL33, GLYR1, RIMKLB, RAB3B, HOXA10, HSD11B1L, SOD3, ACSM1, PODN, HOGA1, MED18, POLR2M, ITPR1, DDX49, ACD, FTH1, LRBA, UTP14A, RRM2B, SNX20, GNAO1, G6PC1, VWA2, VIT, MRM2, ADGRF3, SH3RF3, RABGEF1, TMEM158, VWA5B2, OIP5, ENTREP1, HSPA12A, ZNF660, PCDHA13, POMK, CRYBA1, PTK2, COPS3, ASB1, TBL2, PPP1R12A, SH3PXD2B, ARL8B, HDC, MFNG, TMEM35B, XRCC2, SLC9D1, MYPOP, TREML2, SDR16C5, AMIGO2, PIP4P2, ETNPPL, ANGPT2, PRKX, EPSTI1, H2BC14, TOMM70, HSPB3, FOXE1, P3H2, GRIN3A, CCNE1, PCYOX1, FAIM2, ITIH4, MTO1, EPN2, KCNB2, TRPM8, ARPC3, CSDC2, POLE2, HPDL, STAM, ZBTB6, GBA1, DOCK5, DDB2, MAP7, TTYH1, R3HDM1, CRMP1, ZNFX1, ARHGAP6, TACR3, ARHGAP32, LRRCC1, RBM28, IL20RA, FLRT1, CAT, MEMO1, FAM170B, CBL, EN1, TADA2B, ANKUB1, QRFP, MRPL19, TMEM25, ZNF608, ANKFY1, SLC30A2, ATP8A1, ARID4B, STK17A, TNNT3, LMX1A, FGD3, UTP3, CDK5RAP1, ZNF821, PQBP1, NIPAL1, ADCY7, SHOX, MCM2, MRPS30, RETSAT, RNF149, TMEM132C, UBC, NYAP1, FBXO2, SNRPA1, FRS3, NOL3, TENM1, SPATA7, ITPR2, LIG4, FGFBP1, RABIF, MRPL3, SLC16A8, LARP6, SPACDR, BUB3, LSM14B, PGAP2, SDSL, SPHK1, BTC, VWF, GHRL, SPAG8, PXYLP1, KLHL38, SUPT7L, MSC, NT5C2, TBX18, FUT2, CERS6, NF2, NEBL, E2F8, SUSD1, GPR61, ZNF365, TENT4A, HENMT1, GIMAP8, DIAPH2, ZNF555, EPHA7, TH, PDZD2, ADHFE1, ADAMTS2, JADE1, NUMB, SCRT1, ZBTB43, PCDHGA3, ARHGEF3, ITGB6, FSCN2, H4C11, ZNF385A, SELL, MRRF, RTP4, CLCN6, LPCAT1, ANXA9, NRN1, PPP1R9B, CA8, HCN1, GANAB, POP1, GATC, RGS16, FANCE, B3GAT1, GSN, ING3, DOLPP1, NDRG2, KIF2C, LINGO2, REL, GPR62, P2RY1, MCOLN1, KIAA1958, PHGDH, CD300A, RAB34, SOAT2, LTO1, FGFBP3, ADGRE1, AQP9, CCDC69, TMEM132A, EXTL3, HAPLN2, CCDC198, HHIPL2, IPO7, FLYWCH2, TBC1D13, SLC43A1, CDC50B, DUOXA1, KIF23, PARP14, PDCD5, ATF7, NHLRC1, NUDT12, PPA2, IRGQ, PRND, ZFHX4, CIRBP, CHD1L, ITGB2, PI15, CXCR6, ARHGDIB, LRCH2, DPYSL5, EEF1D, BBS4, RPS25, GALNT2, ZSWIM6, CLIC3, NXPE4, FABP7, PARM1, USF3, LEP, COX6B2, CCDC80, FAM169A, IGFBP5, TCEA2, SPDYA, VGF, BNIP5, BCL2L14, TBXT, PDGFRL, CDC20, KCTD13, STK38, PLEKHM2, C1QTNF1, RAB11FIP3, EPB41, AKAP3, HMGB4, OCLN, HJURP, CACFD1, IRX5, ASH1L, KARS1, MORN4, ROM1, WHAMM, NTRK3, SEPTIN14, CRABP1, RPS11, DTNA, RBM22, SAYSD1, TGM5, RPGRIP1, ZNF436, NRIP3, THAP2, ID2, MARCHF1, ZNF189, CCDC124, INAFM1, HLCS, CRISPLD1, CARD6, TOB1, SHKBP1, MMP16, TPD52L2, MEGF9, MPIG6B, NME5, CLTB, RNF38, EHD3, APEH, NAT1, UQCC1, CPZ, POLA2, FXYD7, GRIN2A, CYP7A1, TTK, CCDC157, GRIN2C, GSAP, CBX2, MRPL45, ANGPTL4, CATSPER3, RADIL, ITGA2, PLPP3, OLA1, RPL7, RPS15A, ARMC2, MEIS3, UBQLN2, NCOA3, CYP17A1, PRR7, SECISBP2L, VPS13D, EPB41L2, TBX5, CPEB1, OR2H1, MED7, PUSL1, MBNL3, PRRT3, HPSE, PLN, INO80C, GTF2IRD1, CTSL, TOP1, NR1I3, SFR1, GCLC, MEIS1, TTBK2, XG, MTERF3, CRPPA, UBA52, ZSWIM9, H2AC14, SKAP2, PCGF1, ABCC5, EDA2R, REG4, SACK1A, FNBP1, MTCL1, SSR4, FYB1, PTGFR, ZMAT5, SFXN3, ESCO2, IRAK2, CCL25, SYCP2, SLC13A4, FFAR4, ADRB3, PYURF, PCDH17, FOXA3, TBC1D24, CCR4, IFIH1, DSC1, ETV2, CD244, SNX11, PDCD11, TUT7, EHHADH, DNAJC5, SDF2L1, CLIC4, GTF2F1, SYK, RDH13, LCOR, SLC39A8, VANGL1, RNASEH2C, RPL19, P4HA2, SUMO3, LRRC10B, IER2, EP300, TDRKH, SCARA3, MTUS2, CIMIP2C, AURKB, RCVRN, ADIPOQ, MYL6, PPIP5K1, TBC1D4, SLC7A6OS, SPMIP6, CLPX, OSM, THSD1, WDCP, NHSL1, ZFAND6, SLC24A1, COL6A3, MGAT5, PLB1, UNC93A, TRPM4, CASP3, SYT9, DHTKD1, A1BG, PLCB4, ZNF653, CFAP210, GALNT16, MTMR7, GLIPR1, NDUFV2, LRIG1, H2AC21, SLC24A3, LY9, POU3F3, MXRA8, SRPK1, ACOXL, A1CF, TNFSF11, RWDD3, ITGB5, RASA2, SCUBE1, MGAT4B, COL16A1, LYPD1, CRYBB1, ELF5, MLLT3, PCOLCE, MARCHF9, TMEM269, BANK1, CCDC40, SDK1, PALM, TEX11, CISD1, LRP1, PTGDR, NME3, METTL13, PFKP, TTC23, MRPL44, TFR2, CLDN10, ONECUT3, NOG, PMAIP1, CECR2, PPM1K, PDCL2, TMEM9, PIK3CG, COQ10A, GLRX, SMO, PRKAR2B, THEM4, SMYD2, PDE5A, ZNF804A, ITPK1, SYT5, CSRP3, PRR13, COL8A1, ESYT1, AMPH, KIF5C, ZNF570, NINJ2, CD93, SLC22A14, KASH5, EGFR, R3HDM2, MRPS25, SOX12, ZNF691, EGR1, GPATCH4, IFNK, TFG, STRBP, ADAMTSL1, SMC4
